Paper: PMC12341901
Gene lists read by software from the paper's tables and supplementary files (Rummagene). Names were converted to human gene symbols, whatever the organism studied; row order is not kept.

Column: jkaf139.nxml-Table_1-Human_symbol; jkaf139.nxml-Table_4-Closest_human_symbol
Genes (5): ACADM ACADS ETFB ETFDH HADHA
